Paper: PMC8161925
Gene lists read by software from the paper's tables and supplementary files (Rummagene). Names were converted to human gene symbols, whatever the organism studied; row order is not kept.

Column: 12885_2021_8383_MOESM1_ESM.xlsx-Supplementary_Table_1-Unnamed_6
Caption: All the mutant genes were listed in Table **S1**  Additional file 1: Table S1. Somatic mutations in 36 RMM
Genes (148): MYD88, DNAJB1, PTEN, EZH2, NF2, ARID1A, ANKRD26, AKT3, ABL2, ATM, EP300, RANBP2, EGFR, TSC1, ARID1B, MAX, PMS1, TAF1, KAT6A, KEAP1, GID4, HRAS, GLI1, BCR, SPTA1, FANCD2, TBX3, TCF7L2, MTOR, RBM10, SYK, GNAQ, LZTR1, ZRSR2, BRAF, SOX10, MAP3K1, MAP3K4, JAK3, KRAS, NF1, TET2, ANKRD11, PRKDC, CDK12, TMEM127, CUX1, ERCC1, GNAS, CD276, ASXL2, FGFR1, CHD4, PREX2, IRS1, NRG1, KDR, SETBP1, PDK1, ERG, PAK1, SOX2, CTNNB1, FGFR4, PHOX2B, ALOX12B, AMER1, BRCA2, TP53, RET, SDHA, IRS2, SMC3, BTK, CIC, DOT1L, MGA, MYC, IL7R, KDM5C, NOTCH4, ALK, ERBB2, MST1R, PTPRS, PRKAR1A, SOCS1, ERCC4, ERCC2, MST1, ZFHX3, SETD2, BRD4, NOTCH2, MET, PDGFRA, EPHA7, SPEN, DNMT3A, PIK3C3, CEBPA, NTRK3, SLX4, RAD50, FANCA, CALR, BARD1, ARID2, PRKN, CREBBP, FOXA1, XPO1, FUBP1, NOTCH3, PIK3C2B, MYCN, ATRX, FANCI, GRIN2A, ERBB4, KIT, PIK3C2G, EED, SDHD, HSP90AA1, PTPRD, ZBTB2, CDH1, MDC1, LRP1B, RPS6KB2, MAGI2, SF3B1, PPP6C, STAT4, EPHA3, EWSR1, RECQL4, MAP2K1, IGF1R, CHD2, FAT1, NRAS, LYN, PPM1D, PTPRT, RAC1, WT1

Column: 12885_2021_Article_8383.nxml--Genes
Caption: with BRAF mutation had significantly shorter OS than non-mutated ones (P = 0.008, Table **2**)  Univariate analysis to identify OS-related genesNF1KITBARD1SPTA1MGASF3B1BCRTP53BRAFGNASCTNNB1SPENCDH1PTPRTNOTCH3ERBB4MYCPDGFRACCND3FGF6FGF23CCNE1PTENNRG1
Genes (24): NRG1, FGF6, PDGFRA, MGA, SPTA1, SPEN, ERBB4, PTPRT, CDH1, NF1, FGF23, PTEN, TP53, MYC, BCR, NOTCH3, BRAF, BARD1, GNAS, CTNNB1, CCND3, CCNE1, SF3B1, KIT

Column: 12885_2021_8383_MOESM2_ESM.xlsx-Supplementary_Table_2-Unnamed_5
Caption: 8 frequent CNVs were depicted in Fig. 1, and more details were in Table **S2**  Additional file 2: Table S2. CNVs and SVs variants in 36 RMM
Genes (47): ERBB2, MYC, MDM4, ERBB3, CCND3, BRCA2, FGF19, PDGFRB, FGF3, NRAS, KIT, CDK6, FGF23, RPS6KB1, FGF6, ALK, EGFR, FGF2, AR, LAMP1, FGFR1, FGF7, MET, ESR1, ATM, MDM2, CDK4, RAF1, NRG1, CCNE1, FGF5, FGF4, BRAF, CHEK1, FGF14, FGFR3, PTEN, PDGFRA, FGFR4, RICTOR, CHEK2, BRCA1, CCND1, FGF9, KRAS, MYCN, FGF10
